Source: Rummagene, which extracts columns of genes from supplementary tables. Genes are given as human symbols even where the study used another organism, and not in the table's order.

Genes (20): APCS GSTA1 HP AMBP SERPINC1 FGG APOA1 APOM APOE FABP1 GSTA2 CFHR2 EPHX1 SAA4 DCXR CYP2E1 APOH RBP4 ANGPTL3 FGB
Column: tcr-12-05-1210.pdf-6-TTR

Genes (5): HLA-E ACTG1 LCN2 H3-3B DEFB1
Column: tcr-12-05-1210.pdf-7-SOD2

Paper: PMC10248567
